Paper: PMC13509327
Gene lists read by software from the paper's tables and supplementary files (Rummagene). Names were converted to human gene symbols, whatever the organism studied; row order is not kept.

Column: v1.xml-Table_1-Genes
Genes (13): HECA KRT17 FUS NOTCH1 KRT8 HEY1 JAG1 MAML1 FOXM1 HES1 GAPDH KRT14 KRT5
